Paper: PMC13742947
Gene lists read by software from the paper's tables and supplementary files (Rummagene). Names were converted to human gene symbols, whatever the organism studied; row order is not kept.

Column: pgen.1012332.s002.xlsx-S2_Table-Supplementary_Table_2_Lung_cancer-associated_genes_identified_by_transcriptome-wide_association_study
Genes (17): AGAP6, CEACAM21, DCAF16, DCBLD1, EXOC3, H1-2, HTR1B, LIX1L, NAPG, NDN, NUDT17, PARG, PIAS3, SGMS1, SLK, SNCA, TARS2

Column: pgen.1012332.s003.xlsx-S3_Table-Supplementary_Table_3_Comparison_of_significant_TWAS_genes_identified_using_EAS-_and_EUR-based_prediction_models_in_the_NJMU_discovery_dataset
Genes (24): AGAP6, CEACAM21, DCAF16, DCBLD1, DUSP5, EXOC3, H1-2, HTR1B, LIX1L, MPZL2, MPZL3, NAPG, NDN, NUDT17, PARG, PIAS3, SAMHD1, SGMS1, SLK, SNCA, TARS2, TLDC2, TPRG1, TSPO2
